Paper: PMC9998611
Source: Rummagene, which extracts columns of genes from supplementary tables. Genes are given as human symbols even where the study used another organism, and not in the table's order.

Column: 41598_2023_30926_MOESM8_ESM.xlsx-SIG_ALL_TISSUE_txt-Supplementary_File_S7_Splicing_TWAS_Associated_with_Problematic_Alcohol_Use_-_49_Human_Tissues
Caption: associations with disordered alcohol use (padj < 0.05; 215 unique genes; see Supplementary File **S7**)  Supplementary Information 8
Genes (154): ACADS ACSS3 ADGRB2 ADGRL3 ADH1A ADH1B ADH1C ADH4 ADH5 ADH6 ADH7 AGBL2 AGBL5 ANKK1 ARHGAP1 ARHGAP27 ARID5B ARIH2 ASPG ATG13 ATG2A ATG4B BABAM2 C1GALT1 CA11 CASP7 CASP8 CELF1 CGREF1 CSTPP1 CTNND1 DAG1 DALRD3 DAPP1 DNAJB14 DNAJC21 DRG2 DSCAML1 EHBP1 EHMT1 EIF4E EXOSC9 FAM114A1 FAM114A2 FARP2 FNBP4 FNDC4 FUT2 FXYD2 GCKR GOLGA2 GOSR2 GRIK2 GRK4 GTF3C2 H2AZ1 HIPK3 HMG20A HMGN1 HPR IFT172 INO80E INTS9 IP6K1 ITGA2B ITPR3 IZUMO1 KANSL1 KBTBD4 KCTD20 KLC1 KLHDC8B KPNA1 KRTCAP3 LIAS LIG1 MADD MAMSTR MANBA MAP3K14 MAPK3 MAPRE2 MAPRE3 MAPT MED8 MEI1 METAP1 MPV17 MRPL33 MST1 MTCH2 MTMR4 NAT10 NDST2 NDUFS3 NR1H3 NSRP1 NUCB1 NUP160 P4HTM PALM PDS5A PMFBP1 POLA2 POLR1D PPP1R13B PRMT1 PSMC3 PTPRJ QRICH1 RAP1GDS1 RASAL2 RASIP1 RBM5 RHOA RNF123 RUVBL2 SAC3D1 SLC25A37 SLC39A13 SLC39A3 SLC39A8 SLC4A8 SLC5A6 SLC9B1 SLC9B2 SNX17 SRP68 STX1A SUPT7L TAT TBL2 TEAD2 TMEM184B TMEM219 TMPRSS5 TRAIP TRIM54 TSPAN3 TSPAN5 TTC12 TULP2 UBA7 UGGT2 UQCC2 USP28 USP4 VRK2 WDR19 ZBTB16 ZDHHC5 ZFYVE21 ZNF211 ZNF513

Column: 41598_2023_30926_MOESM7_ESM.xlsx-SupplementaryFile_sQTL_txt-Unnamed_3
Caption: linked with 170 different genes (padj < 0.05; see Fig. 4 and Supplementary File **S6**)  Supplementary Information 7
Genes (104): AARS2 ABCF1 ACVR1B AK8 AKAP13 ANKRD31 ANKS1A ATP6V0A4 ATP8B4 AXDND1 B3GAT1 BICDL1 C10orf67 CACNA1A CACNA1G CACNB2 CAMKMT CCDC102B CCDC110 CCSER1 CEP19 CEP350 CHD9 CHKA COQ5 COX15 CPED1 CSMD3 DGKH DNAH14 DNAI3 DNAJC1 DRC4 EEF2KMT ENTPD1 FBXO16 FBXO24 FMNL1 FOLH1 GPBP1 GRK4 GRK6 HDAC3 HIP1R HKDC1 KCNMA1 KIAA0319L KLHDC8B KYAT1 L3MBTL3 LDB3 LRP2 LRRC71 LYAR MAP3K6 MRPS25 MST1R NFIB NFYC NIPA2 OGFOD3 OXNAD1 PDCD11 PDPR PIGL PLD2 PLXDC2 PPARD PRKACB PWP2 RGL2 RIC1 S100P SGSM3 SLC30A6 SLC35A3 SLC68A1 SMIM12 SORBS2 SPACA6 SPATA6 SRP9 SRRD STPG2 TBCE TEK TFDP2 TRERF1 TRIM5 TTC5 TTC6 UBR5 UMODL1 USO1 WDR27 WDR31 WDR7 ZBTB20 ZHX3 ZNF184 ZNF280D ZNF484 ZNF518A ZNF74

Column: 41598_2023_30926_MOESM5_ESM.xlsx-Sheet1-Unnamed_2
Caption: encompassing 5118 unique splicing events associated with AUD (see Fig. 3 and Supplementary File **S4**)  Supplementary Information 5
Genes (303): AARS2 AASDH ABCA10 ACVR1B ADAMTS6 ADGRD1 ADORA3 AKAP13 AKNAD1 AKTIP ALDH3A2 ALG9 ALKBH8 ANKFN1 ANKRD13D ANKRD16 ANKRD36C ANKS1A AP2S1 AP3D1 APLP2 ARHGEF10L ARHGEF4 ARL5A ARL5C ATP6V0A2 ATP6V0A4 ATP8B4 ATP9B AXDND1 B3GAT1 BCL2L15 BEST3 BICDL1 C10orf67 C16orf95 C16orf96 C6orf141 CACNA1A CACNA1G CACNB2 CAMKK2 CAMKMT CCDC102B CCDC32 CCDC38 CCNT2 CCSER1 CD36 CDKL4 CEP170B CEP350 CERS2 CFAP221 CFAP52 CHD9 CHKA CHPT1 CLASP2 CLEC17A CLK4 CLXN COL12A1 COL16A1 COQ5 COX15 CPD CPSF7 CSDE1 CSMD3 DGKA DGKH DNAH14 DNAI3 DNAI7 DNAJC1 DNAJC5G DRC4 DRC7 DSC2 DUSP10 EEA1 EEF2KMT EIF4G1 ELP5 EMC1 ENAH ENTPD1 EXOC7 FAM168A FAM168B FAM178B FAT1 FBH1 FBXO16 FCHO2 FIRRM FKRP FLNB FMN1 FMNL1 FOLH1 FSTL4 GCC2 GOSR1 GPBP1 GPHRB GPR26 GRIA2 GRK4 HACD1 HACL2 HDAC3 HENMT1 HEPH HIBADH HIP1R HKDC1 HMCN1 HSPBAP1 IFNGR1 IFT81 ILK IMMP2L IQSEC3 JCAD JHY KARS1 KCNMA1 KCTD1 KIAA0319L KIF23 L1CAM L3MBTL3 LAIR1 LDB3 LIG3 LIN7B LINGO1 LIPJ LOXHD1 LPCAT3 LRRC71 LTBP4 MAP3K6 MED16 MESD MMP19 MPHOSPH6 MPPED2 MSI2 MSRB2 MTMR11 MYO1B NAALAD2 NADSYN1 NAV1 NCALD NCKAP1L NCOR2 NETO2 NFYC NIPA2 NMRAL1 NOMO2 NOP2 NOX4 NPAT NRBP1 NSUN5 NTNG2 NTRK1 OGFOD3 OSGIN2 OTOG OVCH1 PARPBP PCSK1 PDCD11 PDPR PEAK1 PEX3 PHF8 PIGL PIP5K1C PKN1 PLD2 PLXDC2 PLXNB3 POLDIP2 POLN POLR1B PPFIBP2 PPP1R12B PPP2R1B PRKACB PRLR PRRC2B PSMD7 PTPRS PTPRU PWP2 RABL2A RALYL RCN3 RNF212 ROCK2 RPS19 RSPH1 SAXO6 SCN11A SGSM1 SGSM3 SH3YL1 SHBG SHMT1 SIPA1L1 SLC12A8 SLC24A3 SLC25A29 SLC30A6 SLC35A3 SLC45A3 SLC66A3 SLC68A1 SLFN12 SMIM12 SNAP47 SNRPN SORBS2 SPACA6 SPATA6 SPOCK1 SPRED2 SRCIN1 SRP14 SRP9 SRRD STAM STRN STRN3 SUOX SYNE2 SYNRG TAF5L TANK TBCE TDRD6 TEX15 TFDP2 THADA TMEM161B TMEM163 TNFRSF14 TNFRSF19 TPCN1 TPM1 TPM3 TPTE2 TRERF1 TRIM5 TSPAN9 TTC27 TTC5 TTC6 TTL TUBGCP5 TXNDC16 UBE3B USO1 USP1 VEZT VRK2 WASHC2C WDR3 WDR7 XPNPEP1 XPO7 XPOT ZBTB21 ZCCHC14 ZDHHC22 ZDHHC6 ZEB1 ZFAND4 ZNF135 ZNF146 ZNF184 ZNF2 ZNF227 ZNF236 ZNF280D ZNF365 ZNF423 ZNF462 ZNF467 ZNF518A ZNF536 ZNF692 ZNF770 ZNG1B ZNHIT6 ZYG11B

Column: 41598_2023_30926_MOESM10_ESM.xlsx-SupplementaryFileSXX_TWAS_Cross-Unnamed_1
Caption: associations across substance use traits (BH-FDR < 0.05; 923 unique genes; see Supplementary File **S9**)  Supplementary Information 10
Genes (525): ABCC10 ABO ACACB ACADS ACSBG1 ACSS3 ACTMAP ADAMTS7 ADAMTSL2 ADD1 ADGRB2 ADGRL3 ADH1A ADH1B ADH1C ADH4 ADH5 ADH6 ADH7 AGBL2 AGBL5 AGO2 AHI1 AHNAK AKT2 ALG6 ALS2CL ANAPC2 ANAPC5 ANK1 ANKK1 ANKMY1 ANKRD11 ANP32E AP1G1 AP3M2 AP4M1 APEH APPBP2 ARHGAP1 ARHGAP27 ARHGEF1 ARID5B ARIH2 ARMC2 ARNT ARPC2 ASPG ASXL1 ATG13 ATG14 ATG2A ATG4B ATG7 ATP1B3 AXL BABAM2 BATF3 BBS9 BCKDK BDH2 BLTP2 BLVRB BNIPL BTAF1 BTC BTN3A2 BTN3A3 C11orf58 C19orf47 C1GALT1 C1orf54 C3orf18 C5AR1 CA11 CA14 CACFD1 CADM1 CASP7 CASP8 CC2D2A CCDC171 CCDC25 CCDC51 CCDC9 CCNP CCNT2 CDC25A CDC42SE1 CDHR4 CDK10 CDK5RAP1 CEACAM4 CEACAM5 CELF1 CELF5 CELSR3 CFAP100 CGREF1 CHADL CHMP1A CHRNA4 CHRNB4 CIB2 CKAP5 COL24A1 COL6A1 COL7A1 COQ8B CPNE7 CSTPP1 CTNND1 CTSH CTSK CXXC5 CYP2B6 CYP2S1 DAB2IP DAG1 DALRD3 DAPP1 DCAF1 DCDC1 DDB2 DEF8 DGCR2 DGKZ DHX30 DIAPH1 DLK2 DNAH1 DNAI4 DNAJA4 DNAJB14 DNAJC21 DNMT3B DPEP1 DRC4 DRG2 DSCAML1 E4F1 ECM1 EHBP1 EHMT1 EIF4E ELP3 ELP6 EP300 EPB41L4A ERICH4 EXOSC9 FAF1 FAM110C FAM114A1 FAM114A2 FAM163B FAM222B FANCA FARP2 FBL FBRSL1 FBXL19 FKBP9 FLOT2 FNBP4 FNDC4 FUT2 FXYD2 GABPB2 GATAD2A GCKR GGH GLT8D1 GMEB2 GNAI2 GNPDA1 GOLGA2 GOSR2 GPD1L GRIK2 GRIK5 GRK4 GTF2I GTF3C2 GUF1 H2AZ1 H2BC11 HADHA HARS2 HBS1L HDIP1 HEMK1 HFE HGSNAT HIPK3 HIVEP3 HMG20A HMGN1 HNF1A HNRNPUL1 HOOK3 HPR HYAL1 HYAL3 HYKK IDH3A IFRD2 IFT172 IFT20 IHO1 IKBKB IKZF1 ILF3 IMMP1L INAFM1 INO80E INPP4A INPP5B INTS9 IP6K1 IP6K2 IRAK1BP1 IREB2 ITFG1 ITGA2B ITIH1 ITIH4 ITPKC ITPR3 ITSN2 IZUMO1 KANSL1 KAT6A KBTBD2 KBTBD4 KCTD20 KIAA0319L KLC1 KLHDC8B KMT5A KPNA1 KRTCAP3 LAMB2 LDHA LIAS LIG1 LSMEM2 LTBP4 LYSMD1 LYST MADD MAMSTR MAN2C1 MANBA MAP2K2 MAP3K10 MAP3K14 MAP3K4 MAP4 MAPK3 MAPKAP1 MAPRE2 MAPRE3 MAPT MARVELD3 MBD2 MBD5 MCTP1 MED23 MED8 MEI1 METAP1 MKRN1 MMAB MMS22L MORF4L1 MPV17 MRPL33 MRPL38 MRPL9 MST1 MST1R MTCH2 MTMR4 MVD MYO18A MYO19 MYO1H NAT10 NCF1 NCK1 NCKIPSD NDST2 NDUFAF3 NDUFS3 NEDD4 NEMP2 NOL4L NPC1 NPIPB2 NPL NPRL2 NR1H3 NRG2 NSD2 NSRP1 NT5C3A NT5DC2 NUBP2 NUCB1 NUCB2 NUMBL NUP160 NUP43 ORC4 P4HTM PABPN1L PACSIN3 PALM PAQR3 PCBP4 PCM1 PCMT1 PCNX1 PDAP1 PDE1C PDE4DIP PDS5A PDZD2 PDZD8 PFKFB4 PHLPP2 PIP5K1C PKD2 PLA2G15 PLAT PLCB2 PLD3 PLXNB1 PMFBP1 PMS1 POLA2 POLB POLDIP2 POLG POLR1B POLR1D POM121C POMK POR PPM1A PPOX PPP1R13B PPP2R3A PPP3CC PRIMA1 PRMT1 PRPF3 PRR14 PRSS16 PRSS53 PRUNE1 PRX PSMA4 PSMC3 PSMC4 PSMG1 PTH1R PTK2B PTPMT1 PTPRJ QRICH1 RABGAP1L RAP1GDS1 RAPSN RASAL2 RASGRF1 RASIP1 RASSF1 RBM5 RBM6 RCC1L REV3L RFX1 RHEB RHOA RNF123 RNF166 RNF170 RP9 RPS6KB1 RSRC1 RUVBL2 S100B SAC3D1 SAMD10 SCAPER SCARA5 SELENBP1 SEMA3F SEMA4B SEMA6B SEMA6C SERTAD3 SF3B3 SFPQ SHE SHISA5 SHKBP1 SHOX2 SIPA1L1 SKIC8 SLC20A2 SLC22A31 SLC25A37 SLC25A44 SLC26A6 SLC29A1 SLC2A4RG SLC35B2 SLC39A13 SLC39A3 SLC39A8 SLC45A4 SLC4A8 SLC5A6 SLC9B1 SLC9B2 SMIM19 SNRPA SNX17 SNX27 SON SPATA2L SPATA33 SPDYE5 SPG7 SPIRE2 SRP68 STAB1 STAG1 STX1A STX4 SUGT1 SUPT7L TARBP1 TAT TBC1D2B TBL2 TBP TCEA2 TCF25 TCHP TDRD10 TEAD2 TEX29 TEX9 TFEC TGFB1 TM9SF4 TMED3 TMEM17 TMEM184B TMEM219 TMEM71 TMEM89 TMPRSS5 TOP6BL TPST1 TRAF4 TRAIP TRAPPC2L TRIM35 TRIM54 TRIM72 TSC1 TSPAN3 TSPAN5 TTC12 TTLL9 TTYH3 TUBB3 TUBD1 TULP2 UBA7 UBE2D3 UBR2 UGGT2 UNC13D UQCC2 UQCC5 USP19 USP28 USP4 VAC14 VDAC3 VEGFA VPS9D1 VRK2 WDR19 WDR6 XPO7 YIPF1 YIPF7 YTHDF3 ZBTB1 ZBTB16 ZBTB7A ZC3H12A ZDHHC5 ZFYVE19 ZFYVE21 ZMYM1 ZNF211 ZNF276 ZNF345 ZNF408 ZNF44 ZNF493 ZNF513 ZNF589 ZNF627 ZNF646 ZNF780B ZNF846

Column: 41598_2023_30926_MOESM2_ESM.xls-PAU_MultiXcan_Splicing_csv-Supplementary_File_S1_Splicing_TWAS_Associated_with_AUD-related_Alcohol_Use_-_13_Brain_Regions
Caption: splicing TWAS and the all-tissue splicing TWAS yielded fairly similar results (see Supplementary File **S1**)  Supplementary Information 2
Genes (50): ADGRB2 ADH5 BAX CAD CDC25B CDK11B CELF1 CNTROB CRYL1 CSTPP1 DAG1 DCAKD EIF4A1 EIF4E GART GRIK2 GRK4 HMGN1 HSD17B14 INO80E KGD4 KLC2 KLHL5 MADD MAP3K11 MAPT MDH2 METAP1 MTCH2 MTMR4 NECAB2 NKX2-2 NR1H3 PALM PLXNB1 RAP1GDS1 RBM6 RIMS2 SEL1L3 SEMA4A SLC39A13 SUN1 TDRD9 TFCP2 TMEM219 TSPAN5 USP4 WDR19 ZFYVE21 ZNF618
